Paper: PMC13601160
Source: Rummagene, which extracts columns of genes from supplementary tables. Genes are given as human symbols even where the study used another organism, and not in the table's order.

Column: 12035_2026_6215_MOESM4_ESM.pdf-0-PRIMARY_ANTIBODIES
Genes (23): ADCY3, AQP4, AQP5, ARL13B, CNGA2, DCX, GAP43, GFAP, GJA1, GOLGA2, ICAM1, KRT14, KRT5, LHX2, MARCKS, NQO1, OMP, ROBO2, SDC1, SOX10, SOX2, SYN1, TUBB3
